Gene lists read by software from the paper's tables and supplementary files (Rummagene). Names were converted to human gene symbols, whatever the organism studied; row order is not kept.

Genes (5): ACAN CASP3 IL6 MMP13 SOX9
Column: CTS-17-e13881-s001.docx-0-Genes

Paper: PMC11233271
